Paper: PMC3757414
Source: Rummagene, which extracts columns of genes from supplementary tables. Genes are given as human symbols even where the study used another organism, and not in the table's order.

Column: cancers-03-02223.nxml--Dendritic_Cells
Caption: analysis software. The phenotype of the injected iDC and infused AT is summarized in **Table 1**  Phenotypic characteristics of cell preparationsMarkerCD11cCD14HLA-DRCD40CD80CD83CD86CD3
Genes (5): CD14, CD40, CD80, CD83, CD86
